Paper: PMC9928584
Gene lists read by software from the paper's tables and supplementary files (Rummagene). Names were converted to human gene symbols, whatever the organism studied; row order is not kept.

Column: 41556_2022_1059_MOESM3_ESM.xlsx-Table_6-Supplementary_Table_6_ETV6-repressed_genes_defined_by_dTAG_at_6_hours
Caption: selective dependencies (genetic vulnerabilities unique to a specific cancer type) in several paediatric cancer subtypes4**1**  File includes all Supplementary Tables referenced in the text. Supplementary Tables 1–3. Tumour-type-specific dependencies and gene expression. List of genes interrogated in the Pediatric Cancer DepMap CRISPR–Cas9 screen in Ewing sarcoma (Table 1), neuroblastoma (Table 2) and rhabdomyosarcoma (Table 3) and their expression in the Cancer Cell Line Encyclopedia (CCLE). The columns include gene name, effect size measuring the degree of dependency in the screen, q value of the comparison of dependency in each tumour type against all other tumour types in the screen and q value of the comparison of expression in each tumour type against all other tumour types in CCLE. Supplementary Table 4. EWS–FLI-regulated genes do not consistently include ETV6. The columns list, from left to right, (1) the names of MSigDB c2 gene sets characterizing EWS–FLI-regulated genes, (2) the total number of genes in each gene set and (3) whether each gene set included the gene ETV6. Supplementary Table 5. Expression of ETV6, BCL11B and ZEB2 in primary tumour samples. List of primary tumour samples from the Treehouse Childhood Cancer Initiative and each sample’s expression of the genes ETV6, BCL11B and ZEB2. Samples are marked as being either Ewing sarcoma samples or other. Supplementary Table 6. ETV6-repressed genes defined by dTAG at 6 h. List of genes that were significantly upregulated in RNA-seq at 6 h following treatment with 1 μM dTAGV-1, compared to DMSO, in both A673 ETV6–dTAG cells and EW8 ETV6–dTAG cells (DESeq2 Wald test Benjamini–Hochberg (BH) adjusted P value; P adjust < 0.05). The columns list the gene symbols and their DESeq2 base mean (mean normalized counts of all samples), DESeq2 log2(fold change) (shrunken apeglm method), DESeq2 standard error, DESeq2 Wald test P value and DESeq2 BH FDR-adjusted P value in both models. Genes are ranked by log2(fold change) in the A673 data. Supplementary Table 7. ETV6-repressed genes defined by dTAG at 24 h. List of genes that were significantly upregulated in RNA-seq at 24 h following treatment with 1 μM dTAGV-1, compared to DMSO, in both A673 ETV6-dTAG cells and EW8 ETV6–dTAG cells (DESeq2 Wald test BH-adjusted P value; P adjust < 0.05). The columns list the gene symbols and their DESeq2 base mean (mean normalized counts of all samples), DESeq2 log2(fold change) (shrunken apeglm method), DESeq2 standard error, DESeq2 Wald test P value and DESeq2 BH FDR-adjusted P value in both models. Genes are ranked by log2(fold change) in the A673 data. Supplementary Table 8. ETV6-repressed genes defined by dTAG at 72 h. List of genes that were significantly upregulated in RNA-seq at 72 h following treatment with 1 μM dTAGV-1, compared to DMSO, in both A673 ETV6–dTAG cells and EW8 ETV6–dTAG cells (DESeq2 Wald test BH-adjusted P value; P adjust < 0.05). The columns list the gene symbols and their DESeq2 base me [...]
Genes (84): CYP27C1 PPP1R18 SIRPA FZD8 MID1IP1 LGR4 SHISA6 MSMO1 CLDN1 ATP2B4 SREBF2 DHCR7 HMGCS1 SEMA5B SERINC5 ACLY DDIT4 CRIM1 SREBF1 PIK3CG SHISAL1 APCDD1 TRIM2 RHOB CARD6 GNA12 RUNX3 HMGCR CDH11 ST6GAL1 FAS LMO4 KCNE4 ACTB DUSP26 GARRE1 IDH1 MIB1 CAV1 ADRB1 FAM107B ADAMTS1 CAV2 INSIG1 RUBCNL IDI1 FOXK1 NR2F2 SOX11 DHCR24 ADGRA1 FASN ETV5 TICRR SQLE WDR47 VEGFA GLCE SCD LHFPL2 TWIST1 MVK PCSK9 EPHB4 SLC35F2 TRIB1 BTG1 SLC1A4 DUSP6 LDLR TUBA1A TFAP2B FDFT1 TOX2 FSCN1 GNB4 STAMBPL1 SP9 CYP51A1 BASP1 SLC1A5 FBN2 FLRT2 SLC4A4

Column: 41556_2022_1059_MOESM3_ESM.xlsx-Table_7-Supplementary_Table_7_ETV6-repressed_genes_defined_by_dTAG_at_24_hours
Genes (249): HIP1R GPD2 ARRB1 FBN2 SLC1A4 SLITRK3 SOX18 EBP ADCY9 RAP2B LOC728392 PCDH7 TNS2 ZMIZ1 RALGPS2 PTPRK SLC35F2 POC1B FUCA1 TSPAN9 INSIG1 FCHSD2 RHOBTB3 OSTC NRP1 CPNE7 CALHM2 JUND MC1R RAB31 HS3ST2 SLC1A5 FLRT2 GNB4 STAMBPL1 LSM10 GNB2 KCND1 LMO4 SP9 ERF CD79B FDFT1 PTGER4 ADGRA1 KALRN JUP AP1S1 MIB1 TMSB10 SLC44A2 POLG CTSK RTN4R COL1A1 PCDHB5 PCDH20 KLF6 LHFPL2 SQLE CHST1 RAB3B NEU1 FZD8 PTPRF ACTA2 LIMS2 SERPINH1 BTBD17 KANK2 TTYH3 FSCN1 PINK1 OLFM2 SH3PXD2A SEMA5B B3GNT5 AHNAK FAS SSBP3 TSPAN13 CCL2 SLC49A4 ATP2B4 TG AHRR AJUBA LY6E SAA1 CAV1 HYCC1 ARHGEF40 CRIM1 KLHL13 ADAMTS4 NIBAN2 CYP27C1 EGFL7 CORO1A BIN1 HMGCS1 GNA12 KRT18 VEGFA MAP3K5 MEX3A TWIST1 IDI1 GNAI2 TSPAN11 BGN MAP7D1 PADI2 AHDC1 KCNE3 CCT2 TEAD2 OAF EIF4E3 BTG1 SH3GL3 SEMA3D SERINC5 DUSP6 FOXK1 GLIS2 BOK SMPDL3B CNN2 LSS NPTXR ANXA6 MYBL1 CACNA1A SEMA6A STK40 TAMALIN RHCG INPP4B GNG11 TPTE2 PKHD1 ATP1B3 TUBA1A IDH2 LRRC4B CDH11 ANKRD29 KCTD10 RET DUSP26 KCNK3 PWWP2B PISD CYP24A1 EDIL3 SDK1 RARG MID1IP1 PDE4DIP CRIP2 SIRPA TFAP2A CD248 NR4A2 ARHGDIB ANPEP TRIM2 ADCY5 SOX13 HR DDIT4 RNF130 TSHZ3 MAP7D2 BCHE FGFR1 EVA1B CDK14 TMEM200A PARP14 TRIB1 FAM107B SLC4A4 APCDD1 PRKCB SLC16A3 BNIP3 NR2F2 PTPN5 SAMD14 SV2B RUNX3 LGR4 AHSG EPHA2 GCH1 DBN1 RHOB TMEM132B TOX2 SOX11 SCD BASP1 CREB3L2 GJA3 ARHGAP31 MAPT PCSK9 SLC2A13 SIDT2 CCK VGF ALCAM TICRR RUBCNL PROCR RYBP KCTD15 FBLIM1 L1CAM MARCKSL1 TMC6 YPEL5 ST6GAL1 SHISAL1 ETV5 IFI44L MOXD1 IFITM2 PPP1R18 SQSTM1 PLXDC2 CLDN1 LASP1 TNNI3 MDFI TFAP2B SOAT2 CARD11 HAP1 SOX4 ABHD3 DPEP1 CLEC11A PLXND1 TUBB3 MSMO1 PDIA5

Column: 41556_2022_1059_MOESM3_ESM.xlsx-Table_8-Supplementary_Table_8_ETV6-repressed_genes_defined_by_dTAG_at_72_hours
Genes (826): KCTD21 CABYR DAPK1 AGPAT2 SRCAP SIRPA NOL4L GRIN2A LRRC4B CNN2 SERTAD4 SLC24A4 TMEM200A ATP2B1 OAF MEX3B FN1 SH2D3A HAPLN1 PRKX SSBP4 AKAP12 PLEKHO1 AHNAK SSR4 RARG COLEC12 TSPAN11 ARTN SQSTM1 NR2F2 EPB41L2 CABLES1 THY1 SYNGR1 RASIP1 CNTN6 TOX2 LAMA5 DHCR7 CCNG2 BMP2 KLF6 FAM167A CNOT12 SDK1 CBX6 DDIT4 EIF4E3 EDNRA NARF SOAT2 SEMA6C COL6A3 CRIP1 SLC35F2 PCOLCE GNAI2 FZD2 GABRA4 GUK1 CREB3L2 CDH3 SH3BP1 MVD ATOH8 LEF1 COP1 SLC1A4 RBM38 RIMS4 DUSP6 PLXDC2 PISD TECR BHLHE40 LIMS2 TUBB2B SEC16B PCGF3 WHRN FRK DLX3 ANPEP NT5E GH1 SLC25A29 DNAJB5 MAP3K5 SAMD14 SARM1 BAG3 ATP1B3 GNA12 PLXNA3 SMPDL3B TDG NKAIN4 SYNE1 CACNA1A C1QL1 SLC4A4 SIGLEC15 UNC45A CUX1 RAB6A AVPR1A SDS CLEC11A SV2B RXYLT1 TG FOXK1 CRIP2 RNF44 FCHSD2 ARFGAP1 BCHE ANKRD13B MRC2 FASN A4GALT HOMER3 KIFAP3 ATF7IP SEMA3D TFAP2B FOXJ1 FGFR1 KDELR1 NKIRAS2 STXBP4 CDK18 VKORC1 BNIP3 SPTBN2 ST6GAL1 GOLGA7B KDM5B WDFY3 CORO1A CCNJ PPM1F FBXL19 RNF216 SCARF2 PPP1R18 ZBTB7C WNT10A BCL6 BRI3 LDLR TUBB4A RAB15 SLC44A2 UNC13B GPC2 AJUBA ROGDI SLC12A9 TTYH3 KLF2 SOX18 IQSEC2 GPR17 NANOS3 CMPK2 NKX6-1 MSRB2 AKR1B10 DLL4 GLCE HOMER1 KDM2B ARHGEF19 PLXNB2 PCDHB5 ITGAM HYOU1 ALCAM GNG11 SSBP3 AHDC1 RAB36 LDB1 CACNA1H CLIC4 GPR137B ZNF566 STING1 OLFML3 IFT122 RAB31 USP22 SHISA4 MIB1 GPD2 COL1A1 ABHD3 CXCR4 MYADM FEV NELL2 TARS3 NBPF3 ADAMTS3 CLIP2 DOK4 PPFIA2 GRIK2 LMF1 RYBP PKD1 LRP8 JUP FAM222A FNDC5 CD276 LRRC8A TENT5A ARVCF RSRP1 CSNK1G1 FAM110D TBCCD1 KRT8 CTSK GALNS B3GNT5 FLT4 NIBAN2 TUBA1A INSIG1 MEX3A COL4A1 UBE2Q2 TMC6 FLRT2 PCDH17 RUNX3 TDRD3 MVK CNIH2 AHSG KCTD10 IRS2 SERPINI1 MAN2A2 PCDH20 CLDN1 PTK2 NPTXR MAST3 BASP1 TEKT2 DDAH2 SCD POC1B RNF144A CHST1 MAFA ZCCHC24 TRIB1 TCF3 DNAJB9 DMWD KANK2 TOMM40L TPTE2 EPHB3 AUTS2 KRT18 TIA1 RHOBTB3 LAMB1 RFLNB ZNF436 APOH MNMIP1 PINK1 GPC6 LAMC1 FAS TSPAN13 SLITRK3 IDH2 CYP24A1 CCK ACTG2 CRLF1 MOB3B ADGRA1 RCC2 PTPN5 MYC CAMKK2 LHX1 SOX13 LHX9 CDH11 APCDD1 SLC49A4 ADRB1 TRAF4 SQLE ZIC2 ADPRS OSTC NFIX TUBB3 INSR MARCKS PTTG1IP ADAMTS4 ARHGDIB NKAIN1 WDR47 CACNB3 KSR1 GPSM1 SYT1 PLXNB1 LY6E RCAN3 CYP27C1 DDHD2 TMEM132A PCDHGC3 TNK2 GMIP UNC13A IFI44L PNMA1 MLC1 LSM10 PALM3 ZNF260 SLC6A9 LTBP3 KCTD15 PPP1R3B PLPPR3 SH3GL3 CKB SNTA1 SLC1A5 CACFD1 PRL YWHAH SYT5 ACE BIN1 GLI1 MMP25 SRPK2 DACT3 LOC728392 SEZ6L LNPEP DNAAF3 SEMA3F DRD1 CD63 SLC35C1 ERF IPO13 RCOR2 PPP1R9B ROPN1L PRDM11 CD248 PRRC1 ZNF326 SEC22A TMEM150A EDIL3 FBN2 PLXNB3 ZMYM3 MOB1B ARHGAP23 ISYNA1 DIPK1B DYNC1LI2 ZMIZ1 MBD4 KCTD13 SOX11 APLP2 GDNF AGO1 NHERF2 PODXL ADAMTS1 ENG LRCH4 CCT2 FXR1 BTBD17 PLEKHH3 CBX2 SH3BP2 KDM6B ADGRG7 FAM171A2 ST3GAL1 CRACD PDLIM7 PLXND1 HSPG2 MRI1 AHRR PCDH7 GRIN2D PKHD1 LSS RHBDF2 DAB2IP SCN4A SLC17A7 KLHL14 INPP4B CARHSP1 RXRA SERPINH1 MEGF9 KCNE4 SLC9D1 TNC KCNK3 CLCA2 MAPT SLC27A1 COL9A3 SMURF1 STK40 PIK3CD MFSD6 SERINC5 SPARC AMOT MDK RTL6 EMILIN1 HR RYR1 PRKACA RNF122 ANXA6 NRN1 EHD1 ATP2B4 MYB CEMIP2 VPS33B SH3PXD2A SH3KBP1 TSHZ3 ADCY5 NOSIP PLOD3 GRINA BCAS1 PLCG1 CYB5D2 FAM107B CREM EBP TFAP2A CYP51A1 LGR4 CDK2AP1 RASAL2 DLGAP4 IGFBP4 MTCL2 FSCN1 CIB4 CHRNA4 PTP4A3 CNRIP1 LRRC56 CTIF CSRNP3 ETV5 PLBD2 B4GALNT4 NEU1 PARP14 TNIP2 RBFOX3 ACSL3 S1PR2 CDH7 KLF10 SAP30 PTMS ANO8 EFNA1 CHMP1A CRELD2 CHST8 UBTD1 ULK1 SPATA2L IER2 MYBL1 BOK TPST1 STUM TEAD2 PDZD4 MDFI SMAGP KALRN NSMF PCSK9 SLC29A4 DHTKD1 ITGA5 VASN PITPNM1 MFGE8 ARRB1 IFI44 JPH4 NACAD BGN SEMA3C DCHS1 NHSL3 PDIA5 CYB561 PPP1R16A ESYT1 DPEP1 SMO MBOAT2 PRTG RUBCNL MBD3L3 CD320 TIMP2 INPP5F DPYSL4 RTN4RL2 MKNK2 GNB2 KCND1 RGS10 CARD11 SHISAL1 ZFAND5 CHRM1 NREP F3 IDH1 PHETA1 PROS1 PHTF1 SEC61A1 CPNE7 KCNH3 PRR29 LRP3 ZC3HAV1 LMTK3 PCSK2 EHMT2 DHCR24 GFRA2 LFNG PTEN SPATA33 CDKN2D NPY1R SERTAD2 SIAH2 GOLT1B TEX2 SELENBP1 RET ROCK2 LHFPL2 KIF7 EFNA2 ETNK2 NOS1 SLC12A2 RC3H2 SH3PXD2B NDFIP2 SNX33 TRIM2 TM9SF2 PTPRK ADGRA2 MYCN ARSD RND3 DNMT3A PTGER4 GLIS2 MLLT11 ARHGAP31 PCDH8 ITPKB ARHGEF40 HMGB3 FYN KLHL13 SSR2 MARK4 ZDHHC3 PADI2 ANXA11 ANKRD29 GALNT7 BTG1 FBLIM1 SKI SHANK3 ARL8A APLP1 MEGF11 ACLY ZNF74 ANKRD24 SP9 MAP4K4 AACS PITRM1 TAMALIN PITPNC1 DNER ACTN1 ATAT1 TNNI3 INO80C DGKG SAA1 RNF130 CDC42EP5 BSG TRIM36 LIMD2 NRBP1 NECTIN2 MTMR9 KRT9 COPG1 AMOTL2 LIMCH1 EVA1B SHISA6 PSEN2 DLG5 L1CAM LMOD1 YPEL5 SIDT2 PDGFA TESK1 RHCG NCKAP5L UBE2R2 KIAA1671 SHC1 LPAR1 IRX3 FNBP1L FZD8 DYRK1B VEGFA RASSF2 NDUFS2 SLC43A1 NR4A2 GNB4 NXPH4 ITGB1 ZDHHC9 SMOX LMO4 ANGPTL2 HAP1 BCL9L MOXD1 KAZALD1 SEMA5B ARMCX3 SOX4 CTNNA1 MYOF MXD4 GCH1 EFNA4 MAP7D1 RASL12 EPHA2 PRKCB LHX5 TMEM63B MMP14 ZFTA CRIM1 IQCE HMGCS1 PDGFC ATOSB ZBED4 COPB2 FAM89B LRFN5 ADCY9 PDE1B TSC22D3 CTXN1 GJA3 SLC75A1 ACTA2 RNPEP P4HA1 DBN1 TNNT1 GALNT14 FUCA1 MICAL1 F2R UGDH JUND NXN ATP13A2 CXXC5 KIF3C TMEM132B TWIST1 RAB11FIP4 SEMA6A NYNRIN SPINT1 VAV1 CCNJL MSI1 SUN2 HS3ST2 TNKS CDK14 DNAJB11 EPHB4 FKBP9 H1-10 EGFL7 PXDN CAPN2 PALM CYYR1 RALGPS2 TAFA2 COL6A1 ERN1 PARVA TSKU COL5A1 MEX3D MARCKSL1 MAPK15 RTL8C MIDN SGSM3 LASP1 NRP1 OLFM2 MSMO1 ZNF71 PRR5 EFNB3 PDE4DIP CD24 NSG1 SYNE2 PORCN TMEM47 ZBTB46 SLC2A13 ADAMTSL3 AGRN TP53INP2 RTN4R PLPP5 LIG3 PIK3R2 STMN3 SNX14 PTPRF TSPEAR SMAD7 GYG2 ELAVL3 UST GPSM3 LAMA3 THBS3 INPPL1 PPP1R14B LZTS2 GRIK3 CSNK1G2 SUFU COL1A2 PIK3R3 VGF ZNF423 BCL3 SLC35F6 USP3 MEIS3 KCNE3 CMBL WIPI1 CBLB DUSP26 CALHM2 APC2 MAP7D2 SMAD2

Column: 41556_2022_1059_MOESM3_ESM.xlsx-Table_12-Supplementary_Table_12_ETV6-activated_genes_defined_by_dTAG_at_6_hours
Genes (33): PAX7 CYP4F22 ELN FZD4 MYO10 HES1 SCNN1G CYP26B1 CEBPB ADRB3 NR4A3 NGFR PHOSPHO1 SOX2 LINGO1 SYT12 SLC26A2 TPBG MACROH2A2 BTG2 ATP1A1 ZNF703 TIMP3 EPB41 FOS EFNB1 LRIG1 DLX5 DGKD POU3F1 DLC1 GRM2 SNX18

Column: 41556_2022_1059_MOESM3_ESM.xlsx-Table_13-Supplementary_Table_13_ETV6-activated_genes_defined_by_dTAG_at_24_hours
Genes (130): CAMK1G STEAP3 UAP1 SLC5A6 MAB21L3 TIMP1 SERPINE2 BTG2 FNBP1 ACP3 RNF141 ELN EXOC6B UNC5D EZH2 ITGA1 LRIG1 TRIM25 DLX5 LAMB3 SLC1A3 TIMP3 TMEM87B MSC LONRF2 C1orf226 ANTXR1 COLGALT2 WDFY2 USB1 CLU SYT12 GALNT2 CEBPB TMEM98 ATP11C FZD4 ROR1 POU3F2 INTS6 ARID5A HES1 HMGB1 S1PR3 PKM DGKD MCM4 POLA1 AK3 KATNB1 RAB13 CYP26B1 PAX7 EPB41 CDC42SE2 SNX18 ETS2 NGFR E2F2 ABHD6 FSTL1 JCAD DGAT2 CLIP1 STARD13 ALK PCNX1 ITPRID2 MLKL SLC12A6 UNG OSMR KHK MYO10 UTS2B DLX6 PKP1 ZNF704 SORD IPO5 TMEM171 KDSR CSRP1 SLC23A2 CLMP FOS PNPLA8 RRM2 PGLYRP2 TIPARP BMP6 AOX1 PAM SLC26A2 ATP1A1 FAT4 HLCS CDH8 PARD6B IGF1 ADRB3 MYEOV TYSND1 MACROH2A2 GLG1 FLOT2 DLC1 GOLM1 PPA1 CCND1 TAFA5 SLC18B1 MEIS1 CACHD1 NEUROD6 PHOSPHO1 CYP4F22 SLC30A3 MSN ENPP1 SLCO5A1 GCNT4 ALG6 IGF2BP1 PGM2L1 SSR3 HSPH1 MYO1D CNNM4 PRRT4

Column: 41556_2022_1059_MOESM3_ESM.xlsx-Table_14-Supplementary_Table_14_ETV6-activated_genes_defined_by_dTAG_at_72_hours
Genes (534): PKP2 IL31RA PRIM1 UNG DEPDC1B ARL6IP5 PPA1 ALK PDS5B GRAMD1B TMBIM6 POU3F1 SATB2 TBC1D15 MYL12B RAD51AP1 DUT FZD1 GNPDA1 BRIP1 PPIF ACSS1 HLA-B PTGES3 MYOM2 GNPNAT1 FUT4 CYP4F22 OSMR SFT2D1 GOLM1 OPA1 LAMB3 ARHGEF28 GATM DTNBP1 RPS19 CGREF1 DTNA ETS2 RFC2 CENPM ASB1 SPATS2L INTS6 SLCO5A1 NPR1 CYC1 ACP3 TIPARP CHAF1B MCM2 SSX2IP CITED2 MYH15 SNAP23 PYGL ITPRID2 ITPR3 SFXN1 DDR1 PHYHIPL ATF6 LIMK2 BTG2 FDX1 TYSND1 NTN4 ERICH5 HEXB BMP6 BCAS4 APRT HNRNPA2B1 NFKB2 PGM2L1 USB1 COPG2 MSC LSM5 CRLF3 C5 DPP9 TACC3 SDCBP SLC35F1 DGAT2 CD1D DOK5 CYRIA FH FZD4 PDP2 TEDC2 ALDH4A1 SCML1 TUBB6 CHST10 PDE3A FREM1 HLA-C PARP12 SYT12 EPB41 MCM4 GPC4 ITGA1 HIPK2 HMGN5 SLC19A3 SYTL4 PTGR3 CDC42SE2 NUDT1 CCND1 EEF1B2 CAMK1G LIG1 PPP1CC CYP26B1 HIVEP2 MCEMP1 DLX6 SLC35G2 MYEOV MACROH2A2 NSD2 ENO2 CRABP1 IFNLR1 MCM7 RNASEH2B CLIP1 DDX11 ID4 ANKS6 BRCA1 WASF3 PCLAF UHRF1 C3 TMEM106C UNC5D SRPX2 SIX1 PSAT1 AFF1 NFKBIA FAM86B1 ANTXR1 FAT3 TRMT9B SETBP1 NEDD4L GTPBP3 CTSC XYLB DTWD2 DGKD ATAD2 SLC18B1 DCTD DLC1 PXK SLC41A1 GNPAT SLC39A1 CASP8 OTUD3 STXBP6 TMEM70 SOCS2 PCBD1 KCNG1 TERF1 TRIM25 FEN1 GHDC ID1 HK1 ADCY7 ENOX1 CNNM1 STEAP3 SLC5A6 STRADB ADCK2 MCM5 RIPOR3 DHRS3 ENTPD6 ENDOD1 HEG1 ARHGAP20 DGLUCY SQOR MAP2K3 NUP210 ARHGAP19 NUP50 POLE2 POLA2 PHLPP2 COLGALT2 MIS18A SUB1 TMEM98 GOT1 E2F2 PAX7 HELLS GK GINS2 WT1 FAM120AOS RNF141 PMPCB HAT1 SMIM20 GLO1 UBE2K TTC7B GATA2 NDUFC1 PPFIA1 GINS4 POU4F1 FAM13C RAPGEF1 TMT1B BEST1 DLX5 GLIPR1 DOCK9 TLCD3A TIAM1 NCAPG2 CTSB CLGN ATP6V1C1 JADE3 PEA15 PCNP MCTP1 UAP1 EPOR FADS3 SIX4 JTB RIF1 AOX1 EIF3G PM20D2 SUSD1 ESCO2 ARRDC4 DUSP5 GAL AKR1B1 SLC35G1 SLC30A3 VIM KHK PDE8A NUDT15 MYRF ACP5 KIF20B DNMT1 APPL1 LARP6 CEBPB HLCS ELN CFL2 RRM2 IGFBPL1 LY96 PECR FZD7 SLC26A2 ZNF714 PRRT4 SORD CALCRL HMGB1 ATP11C DHFR TMEM14B NUDT21 MYO1D ERC2 DDX3X S100A6 TADA3 TFAM RASL10B GLI3 CSRP1 ANXA1 ENPP1 XRCC6 RRP1B DDX39A BDH1 BEX4 FNBP1 STK24 EFNB1 PTPDC1 HK2 COPS3 NUCKS1 HMGN2 PCF11 SCCPDH CLMP LONRF1 RBM11 PEG10 COL13A1 ANP32B GINS1 MAB21L3 ACOT7 TMEM87B AK3 FOXRED1 EXOC6B RB1 RUVBL1 TMTC1 LRRCC1 DIS3L FOXD3 CLSPN ZNF704 C1orf226 SKA2 COPS6 CHORDC1 SUMO3 BATF3 SLC1A3 LAS1L KIF13B PCNA MIF4GD HSPH1 TMEM100 SLC7A2 METTL21A DNMBP DNAJC12 SERBP1 EMG1 MEA1 TRIM56 DAZAP2 SYT14 CHAF1A IPO5 MEIS1 DUSP3 CHRAC1 INSYN2B AGPAT3 CDK5RAP3 ANKRD40 ELOA EMCN PRIMPOL C1QTNF1 CHN2 CGNL1 NEUROD6 CERK ATF5 TAF15 POLQ RASSF8 TXNIP ACP6 FLOT2 XPO1 STX17 CLVS2 SDC3 GEMIN5 PTPRU VGLL3 LACTB2 ADGRG6 DCC NR3C1 MMP15 EIF4EBP2 NEK3 PGLYRP2 HNRNPA3 ABHD6 WWC1 BMPR1A LBR BMAL2 SPOP PA2G4 PRNP TMEM171 EYA4 CPSF3 AK2 TM7SF3 CNNM4 XRCC3 TMUB1 FAM124A SMC2 PARP4 TRPM8 TAFA5 FTH1 NR4A3 PKM KCTD12 SUMF2 FERMT2 POU3F2 UBE3D MDFIC IRF2BPL CDC45 BHLHE22 MSH6 CDH8 CHRNA9 PODXL2 HEBP1 CASZ1 CLU STK3 SPOCK1 CDCA7L POGLUT3 SCARA3 MLKL CRYZ ITM2A PPFIBP1 SLC7A1 TIMP3 HES1 LRFN2 SPRED1 XRCC2 ANO4 SMC4 F2RL2 CACHD1 ADCY3 FSTL1 MTUS1 CPSF7 GCNT4 TAF9B HS6ST2 TCOF1 ATP1A1 GAMT CPNE4 IGF1 PAM CAB39 NIPAL3 S100PBP FBL HMGA1 HJURP SDHD ARHGEF1 HOXD8 SLC9A7 LAPTM4B BEX1 PSIP1 NEU4 LONRF2 GSTM4 SEMA6D HSP90AA1 SERPINB8 PCNX1 LRIG1 SNX18 SLC39A14 KPNB1 RPIA NCAPH IL7R TMEM62 AMIGO2 TMEM161B CCDC63 TSNAX GGA2 KTN1 AK4 CCDC25 SVIL RPP25L PDHB JCAD LRRC20 HLA-A ARFGEF3 HMGN4 MCM6 USP1 FADS1 CENPH NOS1AP IGF2BP1 RAD51D GMNN TXLNG JADE1 SMC5 SLC2A3 FAM234B RAB13 ADRB3 PKP1 PMM1 DEK

Column: 41556_2022_1059_MOESM3_ESM.xlsx-Table_20-Supplementary_Table_20_Expression_of_ETS_family_transcription_factor_genes_upon_ETV6_loss
Genes (27): ELF1 ELF2 SPI1 GABPA ETV4 FLI1 FEV EHF ELF4 ETV6 ETV2 ERF ELF5 ETV3L ETV3 ETS2 SPDEF ELK1 ELK4 ETV7 ETV5 SPIC ELK3 ETS1 ERG SPIB ETV1

Column: 41556_2022_1059_MOESM5_ESM.xlsx-Figure_4-Figure_4g
Genes (5): FAS ACTA2 TRIB1 SEMA5B BCL11B
